Paper: PMC7689470 (part 3 of 3)
Gene lists read by software from the paper's tables and supplementary files (Rummagene). Names were converted to human gene symbols, whatever the organism studied; row order is not kept.

Column: 41598_2020_76347_MOESM2_ESM.xlsx-CF-WholeBlood-Symbol
Caption: For this analysis, we used **1**  Additional File 1 - Individual Signatures
Genes (952): ABCA13, ABHD5, ABTB1, ABTB2, ACADS, ACCS, ACOX1, ACOXL, ACSL1, ACSL4, ACTN1, ACVR1B, ACVR1C, ADAM19, ADAM9, ADGRE2, ADGRG3, ADM, ADRA2A, AFF2, AGFG1, AGO4, AIM2, ALOX5, ALOX5AP, ALPK1, ALPK3, ALPL, ANKRD22, ANKRD34B, ANKUB1, ANO10, ANO9, ANOS1, ANPEP, ANXA3, AP5B1, APBB1IP, APBB2, APMAP, APOBEC3A, APOBEC3H, APOBR, AQP9, ARAP3, ARG1, ARHGAP26, ARHGAP29, ARHGAP9, ARHGEF17, ARHGEF40, ARID3A, ARID5A, ARL11, ARL4D, ARL8A, ASGR2, ASPH, ATF6, ATP11A, ATP2C2, ATP6V1C1, ATXN1, B3GALT2, B3GNT8, B4GALT5, BASP1, BCL2A1, BCL3, BCL6, BCORL1, BEND7, BEST1, BHLHE41, BIK, BIRC5, BLTP3B, BMX, BRI3, BST1, BTNL8, C12orf60, C19orf38, C1D, C1RL, C20orf204, C3, C5AR1, CA4, CAB39, CABP4, CACNA1D, CACNA1E, CACNA1I, CAMKK2, CANT1, CAP1, CARD16, CARD6, CASP4, CASP5, CATIP, CBL, CBLN3, CC2D2B, CCDC163, CCDC71L, CCNA2, CCNB2, CCNJL, CCPG1, CCR1, CCR10, CCR4, CCR8, CD14, CD177, CD55, CD70, CD80, CDA, CDC20, CDC25A, CDC42EP3, CDC45, CDCA7, CDH2, CDH26, CDK14, CDKL5, CDKN2A, CDT1, CEACAM1, CEACAM3, CEACAM4, CEBPB, CEBPD, CENPM, CEP112, CEP295NL, CEP55, CFH, CFLAR, CHRNA2, CHST15, CHST8, CHSY1, CISD2, CITED4, CKAP4, CKLF, CLDND2, CLEC12A, CLEC12B, CLEC18B, CLEC4D, CLEC4E, CLEC5A, CLEC6A, CMTM1, CMTM2, CMTM6, CNEP1R1, CNIH4, CNN2, CNTNAP1, COL18A1, COL4A3, COL4A4, COLGALT2, CORIN, CPD, CPNE2, CR1, CREB5, CRISPLD2, CSF2RB, CSF3R, CSRNP1, CST7, CSTA, CTBS, CTLA4, CUX1, CXCL1, CXCL16, CXCR1, CXCR2, CYB561, CYB5R4, CYBC1, CYP1B1, CYP4F3, CYSTM1, CYYR1, DAAM2, DACH1, DAPK2, DCAF4L1, DDIT4, DDO, DDX11, DDX60L, DENND3, DGAT2, DGCR2, DHRS12, DHRS13, DHRS7, DIP2B, DISC1, DNAH8, DNAI2, DNAJC3, DNM1, DNTTIP1, DOCK4, DOK3, DOK4, DPY19L3, DRC1, DSC2, DSE, DUSP1, DUSP4, DYSF, E2F3, EEF1AKMT1, EFNA1, EGLN1, EIF2AK2, EIF4E3, ELAPOR1, ELOVL4, EME1, EML6, ENTPD1, EOMES, EPHB4, ERCC6L, EREG, ERF, ERG, ERGIC1, ERLIN1, ESM1, ETS2, ETV6, EVI2B, EXOC6, F5, FADD, FAM110B, FAM111B, FAM153A, FAM53C, FAM81B, FAN1, FAR1, FAT1, FBLN5, FBN2, FBXL13, FBXL5, FBXO2, FCAR, FCER1G, FCGR1A, FCGR2A, FCGR3B, FCRL6, FES, FFAR2, FFAR3, FGD4, FGF13, FGF9, FHIP2A, FKBP5, FKBP9, FLOT2, FLT1, FLT3, FMN1, FN3K, FNDC3B, FOLR3, FOS, FOSL2, FPR1, FPR2, FRAT1, FRAT2, FSTL1, FUT7, FYB1, G0S2, GAB2, GABRR2, GAD1, GADD45B, GALK1, GALNT14, GAS7, GBE1, GCA, GCNT4, GINS2, GJB6, GK, GLIPR2, GLT1D1, GM2A, GMFG, GNB2, GNG10, GPM6A, GPR141, GPR15, GPR160, GPR27, GPR63, GPR84, GRAMD1A, GRB10, GYG1, GZMH, H1-5, H2AC12, H2AC14, H2BC13, H2BC14, H3-3A, H3-3B, H3C12, H3C2, H3C3, H3C7, H3C8, HAL, HAPSTR1, HASPIN, HAUS4, HCAR2, HCAR3, HCK, HDAC4, HDC, HECW2, HEY1, HIF1A, HIP1, HK3, HLX, HMGB2, HP, HPSE, HRH2, HSD17B11, HSDL2, HSPA6, HTRA1, HYCC2, IDI1, IDS, IFI16, IFITM2, IFITM3, IFNAR1, IFNG, IFNGR1, IFNGR2, IFRD1, IFT56, IGF1R, IGF2R, IGFBP3, IL10RB, IL13RA1, IL17RA, IL18R1, IL18RAP, IL1B, IL1R1, IL1R2, IL1RAP, IL1RN, IL27, IL4I1, IL4R, IL6R, IMPDH1, INHBB, INSC, INSL3, IPMK, IQGAP1, IQSEC1, IRAG1, IRAK3, IRF2BPL, IRF6, IRS2, ITGA1, ITGA7, ITGAM, ITGAX, ITGB4, ITPRIP, JAG2, JAML, JPT1, JUNB, KANSL1, KAZN, KCNE1, KCNG1, KCNG2, KCNJ15, KCNJ2, KDM3B, KDM6B, KIAA0040, KIAA0319, KIAA0825, KIF13A, KIF19, KIF1B, KIF20A, KIF3C, KL, KLC3, KLF7, KLHL2, KREMEN1, KRT1, LAPTM5, LBR, LCP1, LDHD, LGSN, LILRA2, LILRA6, LIMK2, LIN7A, LINGO3, LITAF, LMNB1, LMTK1, LMTK2, LOC105375112, LOC107984638, LOC107986982, LOC400499, LOC728743, LOX, LOXHD1, LPAR2, LPAR3, LPCAT2, LPGAT1, LRG1, LRP10, LRRC2, LRRC37A, LRRC4, LRRK2, LRRN1, LSP1, LTB4R, LTBR, LTK, LY96, LYN, MAB21L3, MAK, MAN2C1, MAOA, MAOB, MAP1B, MAP2K6, MAP3K2, MAP3K20, MAP3K3, MAP4K4, MAP7D2, MAPK11, MAPK14, MAPK3, MARCHF5, MARCKS, MARK2, MBD6, MC1R, MCEMP1, MCTP1, MCTP2, ME3, MEF2A, MEGF9, MEOX1, MERTK, MGAM, MID2, MIDN, MKNK1, MLF1, MLLT1, MME, MMP25, MMP9, MNDA, MOB3A, MOSPD2, MPL, MPO, MPZL2, MPZL3, MSC, MSL3, MSRA, MSRB1, MSRB3, MTARC1, MTCL3, MTCP1, MTF1, MTHFS, MXD1, MXD3, MXRA7, MYBPC3, MYD88, MYLK3, MYO10, MYO7B, NAIP, NAMPT, NAP1L2, NARF, NATD1, NBEAL2, NCF2, NCF4, NCSTN, NDST1, NDST3, NDUFB3, NECAB2, NECTIN1, NECTIN3, NEGR1, NEK6, NFAM1, NFIL3, NFKBIA, NFKBIZ, NFXL1, NIBAN1, NIPAL1, NLRC4, NLRP12, NLRP6, NLRX1, NME8, NOP10, NOTCH2, NPEPPS, NQO2, NR6A1, NRBF2, NRG1, NSF, NSUN7, NTN4, NTNG2, NUMB, NUP214, OLAH, OMG, OPLAH, OR6N1, ORM1, OSBPL1A, OSBPL6, OSBPL8, OSGIN1, OSM, OTX1, OXER1, P2RY13, PABPC1L, PACS1, PACSIN2, PADI2, PADI4, PAK2, PAK3, PANX2, PAQR6, PARD3B, PCLAF, PCNX1, PCSK1N, PDK3, PDLIM7, PEAK3, PFKFB2, PFKFB3, PFKFB4, PGD, PGLYRP1, PGM1, PGS1, PHACTR1, PHC2, PHF21A, PHTF1, PI16, PIF1, PIK3AP1, PIK3CD, PILRA, PKM, PKNOX1, PLAAT1, PLAU, PLB1, PLBD1, PLIN3, PLIN4, PLIN5, PLPP3, PLPPR2, PLSCR1, PLSCR2, PLXNC1, PNPLA1, POR, PPEF1, PPFIA4, PPP1R12B, PPP1R3B, PPP1R3D, PPP1R9A, PPP2R5A, PPP3CA, PPT1, PREX1, PRKACA, PRKCD, PROC, PROK2, PRR13, PRSS23, PRSS35, PTEN, PTGDS, PTH2R, PTPN13, PTPRJ, PTPRM, PTTG1, PTTG2, PXK, PXN, PYGL, QPCT, RAB19, RAB20, RAB27A, RAB31, RAB32, RAB33B, RAB36, RAB3D, RAB43, RAB5IF, RAB7A, RAD51, RALB, RALGAPA2, RAPGEFL1, RARA, RASA4B, RASGRP4, RASSF2, RASSF3, RASSF6, RBM47, RBP7, RCOR1, RECQL4, REM2, REPS2, RFLNB, RFPL2, RGL4, RGS2, RHOG, RIC3, RIN3, RIPOR2, RNF130, RNF144B, RNF149, RNF152, RNF24, ROM1, ROPN1L, RORC, RP2, RPL36A, RPS6KA1, RRAGD, RRM2, RSPH9, RTN2, RTN3, RUBCNL, RUNX1T1, S100A11, S100A12, S100A4, S100A6, S100A8, S100A9, S100P, S1PR4, SAMD10, SAMD12, SAMD15, SAMSN1, SAMTOR, SAPCD2, SBF2, SCART1, SDCBP, SDK1, SECTM1, SELL, SELPLG, SEMA3G, SEMA4A, SEMA4B, SEMA5A, SEMA6B, SERPINA1, SERPINB1, SERPINB10, SFXN5, SH2D4B, SH3GLB1, SH3PXD2B, SH3RF3, SHKBP1, SHROOM4, SIGLEC5, SIGLEC6, SIGLEC9, SIPA1L2, SIRPA, SIRPB1, SIRPB2, SIRPD, SKAP2, SLA, SLC11A1, SLC12A9, SLC16A3, SLC1A3, SLC22A15, SLC22A4, SLC24A3, SLC24A4, SLC25A44, SLC26A8, SLC2A14, SLC2A3, SLC35D3, SLC37A3, SLC49A4, SLC5A2, SLC67A2, SLC6A6, SLC8A1, SLC9D1, SLCO4C1, SLCO5A1, SMAP2, SMARCD3, SNX10, SNX18, SNX27, SOCS3, SOD2, SORCS3, SORL1, SOS2, SOX5, SP1, SPAG5, SPATA6L, SPI1, SPINK8, SPON1, SPP1, SPRED2, SRA1, SRGN, SRPK1, SSH1, SSH2, ST3GAL2, ST3GAL4, ST6GALNAC1, ST6GALNAC2, ST6GALNAC3, ST8SIA1, STAT3, STAT5B, STEAP4, STX11, STX3, STXBP5, SULF2, SULT1A2, SULT1B1, SUSD6, SVIL, TAFA1, TALDO1, TANC2, TBC1D14, TBC1D3E, TBC1D7-LOC100130357, TBC1D8, TBKBP1, TBL1X, TDP2, TDRD9, TECPR2, TENM1, TG, TGFA, TGM3, THBS1, TIMP1, TIMP2, TKTL1, TLE3, TLN1, TLR1, TLR2, TLR4, TLR5, TLR6, TLR8, TM6SF1, TMCC3, TMED8, TMEM120A, TMEM121B, TMEM127, TMEM170B, TMEM185B, TMEM260, TMEM272, TMEM45B, TMEM51, TMEM88, TMEM91, TNFAIP6, TNFRSF10C, TNFRSF13B, TNFRSF1A, TNFRSF25, TNFSF10, TNFSF13B, TNFSF14, TOM1, TP53I11, TP53INP2, TPM2, TPST1, TRAIP, TREM1, TREML1, TREML2, TRHDE, TRIB1, TRIM25, TRIM6, TRIM9, TRPM2, TRPM6, TSHZ3, TSPO, TTC16, TXN, TYMS, TYROBP, UBE2D1, UBE2R2, UBN1, UBTD1, UBXN2B, UGCG, UPB1, UPP1, USB1, USP10, VAPA, VASP, VAV3, VDR, VMO1, VNN1, VNN2, VPS9D1, VSIG10, VSIR, WDFY3, WDR86, WIPF1, WLS, WNT10A, WNT16, XPO6, XRCC2, XYLB, YIPF1, ZBTB16, ZBTB32, ZDHHC18, ZFP36, ZFP36L1, ZNF208, ZNF230, ZNF281, ZNF319, ZNF365, ZNF385D, ZNF438, ZNF467, ZNF471, ZNF516, ZNF697, ZNF727, ZNF746, ZNF787, ZYX
